Paper: PMC4668205
Gene lists read by software from the paper's tables and supplementary files (Rummagene). Names were converted to human gene symbols, whatever the organism studied; row order is not kept.

Column: v1.xml-Table_1-State
Genes (6): C2, C3, C4A, C5, C6, C7
